Paper: PMC13713987
Gene lists read by software from the paper's tables and supplementary files (Rummagene). Names were converted to human gene symbols, whatever the organism studied; row order is not kept.

Column: 41398_2026_4348_MOESM9_ESM.xlsx-Network_WT-Unnamed_2
Genes (9): APOE, C1QL1, C1QL3, CLSTN2, LRRTM4, NRG1, NRG2, NRG3, NRG4

Column: 41398_2026_4348_MOESM9_ESM.xlsx-Network_WT-Unnamed_3
Genes (11): ADGRB3, ERBB3, ERBB4, GRIA4, GRM5, GRM7, NRXN1, NRXN2, NRXN3, PTGDR, PTPRS

Column: 41398_2026_4348_MOESM9_ESM.xlsx-Network_HOM-Ligand
Genes (11): C1QL1, C1QL3, CLSTN2, FLRT2, LRRTM4, NRG1, NRG2, NRG3, NRG4, TENM1, TENM3

Column: 41398_2026_4348_MOESM9_ESM.xlsx-Network_HOM-Receptor
Genes (15): ADGRB3, ADGRL3, ERBB3, ERBB4, GRIA1, GRIA4, GRIK2, GRM1, GRM5, GRM7, NRXN1, NRXN2, NRXN3, PTGDR, PTPRS

Column: 41398_2026_4348_MOESM9_ESM.xlsx-Network_HOMrescue-Ligand
Genes (8): C1QL1, C1QL3, CLSTN2, LRRTM4, NRG1, NRG2, NRG3, NRG4

Column: 41398_2026_4348_MOESM9_ESM.xlsx-Network_HOMrescue-Receptor
Genes (12): ADGRB3, ERBB3, ERBB4, GRIA4, GRIK2, GRM5, GRM7, NRXN1, NRXN2, NRXN3, PTGDR, PTPRS
